Paper: PMC13774030
Source: Rummagene, which extracts columns of genes from supplementary tables. Genes are given as human symbols even where the study used another organism, and not in the table's order.

Column: v1.xml-TABLE_3-Gene
Genes (59): ABTB1, ACACB, ALKBH2, ANK3, ARID5B, ARK2C, ATL3, ATP10D, ATP5F1A, BAMBI, BRINP3, CABCOCO1, CCDC138, CDS1, CHRM1, COQ2, DAO, DNAJC10, DUSP19, EML4, FBXL17, FOXN4, FRZB, GPAT3, HAUS1, HELQ, HPSE, ISCU, KLHL33, LYZL1, MPP7, MVK, NCKAP1, NUP35, OR4K17, PDE1A, PLAAT2, PLAAT3, PLAC8, POMT2, PRR16, PSTPIP2, SH3BP2, SIGLEC15, SLC14A1, SLC14A2, SLC22A24, SLC22A6, SLC22A8, SLC3A2, SSH1, TBC1D5, TEP1, TMEM119, TMEM26, TRIML1, TRIP11, UBE2E3, WDFY3

Column: ALZ-22-e71999-s002.xlsx-S4-Colocalization-ENSG
Genes (32): ACACB, ANK3, ARK2C, ARK2N, ATL3, ATP5F1A, C1S, C3, CDS1, CMKLR1, COPS4, COQ2, DAO, GPX3, HAUS1, HPSE, KATNAL2, LRMDA, MARK1, MRPL45, NKX6-1, PIAS2, PLAAT2, PLAAT3, PSTPIP2, RTN3, SELPLG, SETBP1, SSH1, TRPT1, VTN, ZFTA

Column: ALZ-22-e71999-s002.xlsx-S5-TWAS-Gene
Genes (191): AAK1, ABHD13, ACAD8, ADAMTS18, ADAMTS9, AHR, ALKBH2, ANKK1, ANKRD12, ARK2C, ASAH2B, ATP10D, BAMBI, BRINP3, C1GALT1C1L, C8B, CABLES2, CACNA2D1, CADPS, CBLB, CCDC112, CCDC138, CCDC59, CDKAL1, CDKN2B, CEP164, CLRN3, COMMD10, COQ2, COX7B2, DIO2, DLL1, DNAH9, DNAJC10, DOT1L, DTX1, DUSP19, DUSP6, EEF2KMT, EFHC1, EFNA5, EIF4EBP2, EML4, F11, FAM181B, FBXL17, FBXL2, FNDC9, FOXN4, FRZB, GABRA2, GALNT9, GALNTL6, GCC2, GCNT7, GLYR1, GNRH2, GPAT3, GZF1, HBA2, HELQ, HIVEP1, IER3IP1, IFNA16, IFNB1, IMPA1, IMPG1, IRAK1BP1, IRX3, ISCU, ITGA1, IVNS1ABP, KATNAL2, KCNK5, KCTD15, KHDRBS2, KLKB1, LAMTOR1, LARP1, LCP1, LIMS1, LSM11, LURAP1L, MEI4, MEIS2, MGAT5, MIPEP, MPHOSPH6, MPLKIP, MPP7, MTAP, MTHFSD, MVK, MYOM2, NCKAP1, NFU1, NKX6-1, NPM2, NXT1, OR4K17, ORC5, OSTN, OTOA, OTOS, P2RY12, PANK1, PARP4, PCDH15, PCF11, PDE1A, PF4V1, PHACTR1, PLAAT3, PLAC8, PLPP2, POLE3, POMT2, PRF1, PRKAA2, PRPF18, PRR16, PSD3, PSMA1, PSTPIP2, PTGES3L-AARSD1, PTGFR, PTTG2, PUS7, RAB27A, RAB30, RAB32, RFTN1, RGPD4, RGS18, ROR1, RPA1, RPF2, RPS24, RRAS2, SAG, SF3A2, SH3BGRL3, SH3BP2, SIGLEC15, SLC14A1, SLC14A2, SLC5A7, SLC8A1, SNAPIN, SPTLC1, SULT1C4, SYT10, TADA2B, TBC1D5, TCFL5, TENT5A, THSD4, TMEM119, TMEM128, TMEM26, TMEM70, TNFAIP8, TRHDE, TRIM44, TRIM60, TRIML1, TRIP11, TRPS1, TTC1, TUSC1, TWF1, TYRP1, UBE2E3, UCHL3, UFM1, UGT1A10, ULK1, UMAD1, USH2A, USP5, VWC2, WDFY3, WWTR1, ZC3H3, ZCCHC4, ZFAND1, ZNF254, ZNF474, ZNF648, ZNF804A, ZWINT

Column: ALZ-22-e71999-s002.xlsx-S5-TWAS-ENSG_ID
Genes (186): AAK1, ABHD13, ACAD8, ADAMTS18, ADAMTS9, AHR, ANKRD12, ARK2N, ASAH2B, ATP10D, BAMBI, BRINP3, C10orf143, C19orf12, C1orf21, C8B, C9orf43, CABLES2, CACNA2D1, CADPS, CBLB, CCDC112, CCDC138, CCDC59, CDKAL1, CDKN2B, CEP164, CLRN3, COMMD10, COQ2, COX7B2, DIO2, DLL1, DNAH9, DNAJC10, DOT1L, DTX1, DUSP19, DUSP6, EEF2KMT, EFHC1, EFNA5, EIF4EBP2, EML4, F11, FAM181B, FBXL17, FBXL2, FNDC9, FRZB, GABRA2, GALNT9, GALNTL6, GCC2, GCNT7, GLYR1, GNRH2, GPAT3, GZF1, HBA2, HELQ, HIVEP1, IER3IP1, IFNA16, IFNB1, IMPA1, IMPG1, IRAK1BP1, IRX3, ISCU, ITGA1, IVNS1ABP, KATNAL2, KCNK5, KCTD15, KLKB1, LAMTOR1, LARP1, LCP1, LSM11, LURAP1L, MEI4, MEIS2, MGAT5, MIPEP, MPHOSPH6, MPLKIP, MPP7, MTAP, MTHFSD, MVK, MYOM2, NCKAP1, NFU1, NKX6-1, NPM2, NXT1, ORC5, OSTN, OTOA, OTOS, P2RY12, PANK1, PARP4, PCDH15, PCF11, PDE1A, PF4V1, PHACTR1, PLAC8, PLPP2, POLE3, POMT2, PRF1, PRKAA2, PRMT2IP, PRPF18, PRR16, PSD3, PSMA1, PSTPIP2, PTGES3L-AARSD1, PTGFR, PTTG2, PUS7, RAB27A, RAB30, RAB32, RFTN1, RGPD4, RGS18, ROR1, RPA1, RPF2, RPS24, RRAS2, SAG, SF3A2, SH3BGRL3, SH3BP2, SIGLEC15, SLC14A1, SLC14A2, SLC5A7, SLC8A1, SNAPIN, SPTLC1, SULT1C4, SYT10, TADA2B, TBC1D5, TCFL5, TENT5A, THSD4, TMEM119, TMEM128, TMEM26, TMEM70, TNFAIP8, TRHDE, TRIM44, TRIM60, TRIML1, TRIP11, TRPS1, TTC1, TUSC1, TWF1, TYRP1, UBE2E3, UCHL3, UFM1, UGT1A10, ULK1, UMAD1, USH2A, USP5, VWC2, WWTR1, ZCCHC4, ZFAND1, ZNF254, ZNF474, ZNF648, ZNF804A, ZWINT

Column: ALZ-22-e71999-s002.xlsx-S8-Gene_Scoring-Gene; ALZ-22-e71999-s002.xlsx-S9-EUR_Lookup-Gene; ALZ-22-e71999-s002.xlsx-S13-CellType_Proportion-Gene; ALZ-22-e71999-s002.xlsx-S14-GTEx_Expression-Gene
Genes (248): AAK1, AASDHPPT, ABHD13, ABTB1, ACACB, ACAD8, ADAMTS18, ADAMTS9, AHR, ALKBH2, ANK3, ANKK1, ANKRD12, AP5Z1, ARID5B, ARK2C, ARPP21, ASAH2B, ATL3, ATP10D, ATP5F1A, BAMBI, BET1L, BRINP3, C1GALT1C1L, C1S, C8B, CABCOCO1, CABLES2, CACNA2D1, CADPS, CBLB, CCDC112, CCDC138, CCDC59, CDKAL1, CDKN2B, CDS1, CEP164, CHRM1, CLRN3, COMMD10, COPS4, COQ2, COX7B2, DAAM2, DAO, DIO2, DLL1, DNAH9, DNAJC10, DOT1L, DTX1, DUSP19, DUSP6, EEF2KMT, EFHC1, EFNA5, EIF4EBP2, ELOA2, EML4, ENTPD1, ERBB4, F11, FABP4, FAM181B, FBXL17, FBXL2, FBXO9, FNDC9, FOXN4, FRZB, GABRA2, GALNT9, GALNTL6, GCC2, GCNT7, GLYR1, GNRH2, GPAT3, GPR132, GZF1, HAUS1, HBA2, HELQ, HIVEP1, HPSE, HTR3B, IER3IP1, IFNA16, IFNB1, IMPA1, IMPG1, IRAK1BP1, IRX3, ISCU, ITGA1, IVNS1ABP, JAK1, KATNAL2, KCNJ5, KCNK5, KCTD15, KHDRBS2, KLHL33, KLKB1, LAMTOR1, LARP1, LCP1, LIMS1, LRMDA, LRP1B, LSM11, LURAP1L, LYZL1, MARK1, ME1, MEI4, MEIS2, MGAT5, MIPEP, MPHOSPH6, MPLKIP, MPP7, MRPL45, MTAP, MTHFSD, MVK, MYOM2, NCKAP1, NFU1, NKX6-1, NPIPA5, NPM2, NUP35, NXT1, OR4K17, ORC5, OSTN, OTOA, OTOS, P2RY12, PANK1, PARP4, PCDH15, PCF11, PDE1A, PF4V1, PHACTR1, PIAS2, PLAAT2, PLAAT3, PLAC8, PLCL2, PLPP2, POLE3, POMT2, PPM1B, PRF1, PRKAA2, PRPF18, PRR16, PSD3, PSMA1, PSTPIP2, PTGES3L-AARSD1, PTGFR, PTTG2, PUS7, RAB27A, RAB30, RAB32, RELN, RFTN1, RGPD4, RGS18, RIC8A, ROR1, RPA1, RPF2, RPS24, RRAS2, SAG, SF3A2, SH3BGRL3, SH3BP2, SIGLEC15, SLC14A1, SLC14A2, SLC22A24, SLC22A6, SLC22A8, SLC3A2, SLC5A7, SLC8A1, SNAPIN, SNX16, SPTLC1, SRI, SSH1, SULT1C4, SYT10, TADA2B, TARBP1, TBC1D5, TCFL5, TENT5A, TEP1, THSD4, TMEM119, TMEM128, TMEM26, TMEM70, TNFAIP8, TRHDE, TRIM44, TRIM60, TRIML1, TRIP11, TRPS1, TRPT1, TTC1, TUSC1, TWF1, TYRP1, UBA3, UBE2E3, UCHL3, UFM1, UGT1A10, ULK1, UMAD1, USH2A, USP5, VWC2, WDFY3, WWTR1, YIPF1, ZC3H3, ZCCHC4, ZFAND1, ZFP36L2, ZNF254, ZNF445, ZNF474, ZNF648, ZNF804A, ZWINT

Column: ALZ-22-e71999-s002.xlsx-S8-Gene_Scoring-ENSG_ID
Genes (244): AAK1, AASDHPPT, ABHD13, ABTB1, ACACB, ACAD8, ADAMTS18, ADAMTS9, AHR, ALKBH2, ANK3, ANKK1, ANKRD12, AP5Z1, ARID5B, ARK2C, ARK2N, ARPP21, ASAH2B, ATL3, ATP10D, ATP5F1A, BAMBI, BET1L, BRINP3, C10orf143, C19orf12, C1GALT1C1L, C1S, C1orf21, C8B, C9orf43, CABCOCO1, CABLES2, CACNA2D1, CADPS, CBLB, CCDC112, CCDC138, CDKAL1, CDKN2B, CDS1, CEP164, CHRM1, CLRN3, COMMD10, COPS4, COQ2, COX7B2, DAAM2, DAO, DIO2, DLL1, DNAH9, DNAJC10, DOT1L, DTX1, DUSP19, DUSP6, EEF2KMT, EFHC1, EFNA5, EIF4EBP2, ELOA2, EML4, ENTPD1, ERBB4, F11, FABP4, FAM181B, FBXL17, FBXL2, FBXO9, FNDC9, FOXN4, FRZB, GABRA2, GALNT9, GALNTL6, GCC2, GLYR1, GNRH2, GPAT3, GPR132, GZF1, HAUS1, HBA2, HELQ, HIVEP1, HPSE, HTR3B, IER3IP1, IMPA1, IMPG1, IRAK1BP1, IRX3, ISCU, ITGA1, IVNS1ABP, JAK1, KATNAL2, KCNJ5, KCNK5, KCTD15, KLHL33, KLKB1, LAMTOR1, LARP1, LCP1, LIMS1, LRMDA, LRP1B, LSM11, LURAP1L, LYZL1, MARK1, ME1, MEI4, MEIS2, MGAT5, MIPEP, MPHOSPH6, MPP7, MRPL45, MTAP, MTHFSD, MVK, MYOM2, NCKAP1, NFU1, NKX6-1, NPIPA5, NPM2, NUP35, NXT1, OR4K17, ORC5, OSTN, OTOA, OTOS, P2RY12, PANK1, PARP4, PCDH15, PCF11, PDE1A, PF4V1, PHACTR1, PIAS2, PLAAT2, PLAAT3, PLAC8, PLCL2, PLPP2, POLE3, POMT2, PPM1B, PRF1, PRKAA2, PRMT2IP, PRPF18, PRR16, PSD3, PSMA1, PSTPIP2, PTGFR, PTTG2, PUS7, RAB27A, RAB30, RAB32, RELN, RFTN1, RGPD4, RGS18, RIC8A, ROR1, RPA1, RPF2, RPS24, RRAS2, SAG, SF3A2, SH3BGRL3, SH3BP2, SIGLEC15, SLC14A1, SLC14A2, SLC22A24, SLC22A6, SLC22A8, SLC3A2, SLC5A7, SLC8A1, SNAPIN, SNX16, SPTLC1, SRI, SSH1, SULT1C4, SYT10, TADA2B, TARBP1, TBC1D5, TCFL5, TENT5A, TEP1, THSD4, TMEM119, TMEM128, TMEM26, TMEM70, TNFAIP8, TRHDE, TRIM44, TRIM60, TRIML1, TRIP11, TRPS1, TRPT1, TTC1, TUSC1, TWF1, TYRP1, UBA3, UBE2E3, UCHL3, UGT1A10, ULK1, UMAD1, VWC2, WDFY3, WWTR1, YIPF1, ZC3H3, ZCCHC4, ZFAND1, ZFP36L2, ZNF254, ZNF445, ZNF474, ZNF648, ZNF804A, ZWINT

Column: ALZ-22-e71999-s002.xlsx-S12-STRING_PPI-Gene_A
Genes (17): ABTB1, ARID5B, ARK2C, ATP10D, ATP5F1A, CDS1, COQ2, DAO, DNAJC10, GPAT3, HELQ, ISCU, MPP7, MVK, PLAAT2, SLC22A8, WDFY3

Column: ALZ-22-e71999-s002.xlsx-S12-STRING_PPI-Gene_B
Genes (15): ACACB, ANK3, ATP5F1A, CABCOCO1, CHRM1, COQ2, DNAJC10, HAUS1, HPSE, ISCU, NCKAP1, PLAAT3, PSTPIP2, SLC22A6, TRIML1

Column: ALZ-22-e71999-s002.xlsx-S16-Prion_Biology-a_PrP_Interactome
Genes (230): ADAM10, ADAM17, ADGRG6, ADRM1, AIF1, ALDOC, ALPL, AP2A1, AP2M1, APLP1, APLP2, APOE, APP, AQP4, ATG5, ATG7, ATP1A1, ATP1A2, ATP1B2, BACE1, BCL2, BECN1, BSG, CACNA1B, CACNA1C, CACNA1D, CACNA1F, CACNA1S, CALR, CANX, CAV1, CAV2, CAV3, CD68, CFL1, CFL2, CHRNA7, CLTC, CLU, CNP, CNTN1, CSF1R, CSNK2A1, CSNK2A2, CSNK2A3, CSNK2B, CST3, CTNNB1, CX3CR1, DAG1, DLG4, DNAJA1, DNAJB1, DNAJC10, DNM1, DNM2, DPM1, DPM2, DPM3, DPP6, EGFR, ERI3, EXT1, EXT2, FAM3C, FLOT1, FLOT2, FPR2, FYN, GAP43, GET3, GFAP, GJA1, GNA13, GNAI2, GNAO1, GPAA1, GPC1, GPI, GPM6A, GRB2, GRIA1, GRIA2, GRIN1, GRIN2A, GRIN2B, GRIN2D, GRM1, GRM5, GSK3B, HACE1, HNRNPA2B1, HPSE, HSF4, HSP90AA1, HSP90AB1, HSP90B1, HSPA1A, HSPA4, HSPA5, HSPA8, HSPD1, HSPG2, HTT, IAPP, ITGB1, JPH3, KCTD1, L1CAM, LAMC1, LDHA, LGALS1, LILRB2, LMNB1, LRP1, MAP1LC3B, MAPT, MGRN1, MPPE1, MSMB, NCAM1, NCAM2, NFASC, NGB, NOS1, NRP1, NTM, P4HB, PAIP2B, PARK7, PDIA3, PDIA4, PGAP1, PGAP2, PGAP3, PGAP4, PGAP6, PIGA, PIGB, PIGC, PIGF, PIGG, PIGH, PIGK, PIGL, PIGM, PIGN, PIGO, PIGP, PIGQ, PIGS, PIGT, PIGU, PIGV, PIGW, PIGX, PIGY, PIGZ, PLP1, PPIB, PRND, PSEN1, PSEN2, PSMA1, PSMA2, PSMA3, PSMA4, PSMA5, PSMA6, PSMA7, PSMA8, PSMB1, PSMB2, PSMB3, PSMB4, PSMB5, PSMB6, PSMB7, PSMC1, PSMC2, PSMC3, PSMC4, PSMC5, PSMC6, PSMD1, PSMD11, PSMD12, PSMD14, PSMD2, PSMD3, PSMD4, PSMD7, PSMD8, PSMD9, RAB7A, RAB9A, RPSA, SDC1, SDC3, SGTA, SLC1A2, SLC1A3, SLC3A2, SNCA, SOD1, SPRN, SQSTM1, STIP1, SYN1, SYP, TARDBP, TCF7L2, TFRC, THY1, TMED10, TMED9, TNF, TREM2, TTR, TUBA1A, TYROBP, VAMP2, VCAN, VCP, VIM, YWHAB, YWHAE, YWHAG, YWHAQ, YWHAZ
